Paper: PMC2660383
Source: Rummagene, which extracts columns of genes from supplementary tables. Genes are given as human symbols even where the study used another organism, and not in the table's order.

Column: v1.xml-Table_2-Unnamed_3
Genes (6): CACNA1C HTR2A CHRM2 VCAM1 CNR1 VWF
